Source: Rummagene, which extracts columns of genes from supplementary tables. Genes are given as human symbols even where the study used another organism, and not in the table's order.

Genes (6): ACSL4, FTH1, GAPDH, GPX4, MT-CO2, NOX1
Column: 41598_2025_Article_10746.nxml-Table_1-Gene

Paper: PMC12238247
